Source: Rummagene, which extracts columns of genes from supplementary tables. Genes are given as human symbols even where the study used another organism, and not in the table's order.

Genes (11): PAK3, PDK1, PIM1, CHEK1, PLK1, RIPK3, MAPK1, AKT1, AKT3, DAPK1, MAPK3
Column: DataSheet1.docx-0-Kinase
Caption: Click here for additional data file

Genes (8): C3, C4A, C9, C7, C6, C5, C12orf57, C2
Column: fchem-10-953523.nxml--Compd_No
Caption: The in vitro activities described as IC50 values for these compounds were present in **Table 3**  In vitro cytotoxic activities of the diarylamine guided amide derivatives C1-11A875 bC1C2C3C4C5C6C7C8C9C10C115-FU c

Paper: PMC9315260
